Paper: PMC7429764
Gene lists read by software from the paper's tables and supplementary files (Rummagene). Names were converted to human gene symbols, whatever the organism studied; row order is not kept.

Column: 5849323.f1.xlsx-EC109_TvsEC109-Gene_name
Caption: Supplementary Table 1: the identified differentially expressed proteins and the annotation information for each 299 related protein and genes  Click here for additional data file
Genes (159): IFIT1, GTPBP3, MYH11, AFAP1, FABP5, ALPP, CTH, RIGI, PER1, S100A2, GADD45A, ELOVL1, LY6D, GBP2, HPCAL1, STAT3, SERPINB2, FDFT1, FBXO2, TMEM184C, TTC3, ETFDH, SULT1A1, PLS1, ERICH3, COMMD1, ALDH3A1, PLIN4, RTF2, RINT1, LGALS3BP, PODXL, SQOR, MIS12, MIER1, FGF10, NEU1, KYNU, PDF, ELMO3, MYH8, OASL, IFIT3, ENOSF1, UFM1, MT-ND1, TMEM40, THEM4, HEATR6, CTSZ, CYP2S1, SGPP1, EIF4ENIF1, CARHSP1, ABCG2, LCP1, LPCAT2, PALM, PRR15, CDA, CLPTM1, POLR3G, SOD2, CDC42SE2, ARHGDIB, IFT27, SASH1, DSC2, ATP2B3, PCK2, VIL1, SLC39A1, CHCHD2, TRMT61A, HLA-A, CD9, CRYZ, CAAP1, PIAS2, IFIT2, PDIA5, UBL7, ZNF148, CAPN7, BRD2, MSMO1, TYW1B, DAPK3, SAMD9, H1-2, CPS1, LMX1B, AAMP, UPP1, AJUBA, TSPAN11, ITGB4, CPNE2, ZGPAT, F3, EFNB1, RETREG3, CDC34, ARAP3, GALNT2, RBM4, MAOA, TDRD3, ETNK1, IRF2BPL, TYW3, PRKAG1, CIRBP, MICAL2, VPS72, RAC2, TRAPPC10, PHLDA2, CD55, SERPINB6, DHRS4, PSCA, ARFGEF3, IGF1R, SURF2, S100A4, NPC2, EXOSC7, TANC1, COX17, PROCR, RAB5C, MAP1LC3B, NT5E, HERC5, XPC, TMA7, OSTM1, TMSB10, SNCG, WDFY1, FOSL2, TOR3A, SDC1, ULBP2, ARHGEF5, EIF4EBP1, PDE6D, NDUFA11, CCNL2, PRXL2A, ACADSB, SIPA1, HLA-E, EPN2, GALNT3, LIPA, H3C15, IBA57
